Paper: PMC10053458
Source: Rummagene, which extracts columns of genes from supplementary tables. Genes are given as human symbols even where the study used another organism, and not in the table's order.

Column: 12916_2023_2836_MOESM1_ESM.docx-2-Markers_log_pg_mL; 12916_2023_Article_2836.nxml--Unnamed_0
Caption: track the occurrence of incident HF, AF, CHD, and other adverse events through December 20**1**  Additional file 1: Table S1. Detailed diagnostic criteria of study outcomes. Table S2. Baseline right ventricle indexes according to EAT thickness. Table S3. The differences of the shortlisted 14 circulating biomarkers according to EAT thickness. Table S4. The associations of all 85 circulating biomarkers with EAT thickness. Table S5. Baseline characteristics according to occurrence of incident heart failure and LVEF stratification in those with incident heart failure. Table S6. The hazard ratio of EAT and adjusted factors in univariate and multivariate models which assessed their association with incident heart failure. Table S7. Associations of circulating biomarkers and cardiac measures with incident heart failure. Table S8. Mediation analyses of circulating biomarkers and cardiac measures in the association of EAT with the risk of heart failure
Genes (13): AGER, ANGPTL3, CNTN1, CRP, GDF15, IGFBP1, IGFBP2, LEP, MCAM, MMP8, MMP9, ORM1, SERPINE1

Column: 12916_2023_2836_MOESM1_ESM.docx-3-Gene
Genes (82): ABLIM1, ADAM15, ADM, AGER, ALAS2, AMBP, ANGPTL3, ANXA1, APOA1, APOB, B2M, BCHE, BGLAP, C2, CCL2, CD14, CD163, CD40LG, CD5L, CDH13, CFD, CLEC3B, CNTN1, COL18A1, CP, CRP, CSF2RB, CST3, CXCL12, CXCL16, DPP4, EFEMP1, ENKUR, FGF23, FLT3, GAPDH, GDF15, GP5, GRN, GZMB, HPX, ICAM1, IDS, IGF1, IGF1R, IGFBP1, IGFBP2, IGFBP3, IL6, IL6ST, KLKB1, LDLR, LEP, LPA, MB, MCAM, MGP, MMP8, MMP9, MPO, NCAM1, NOTCH1, NPPB, NRCAM, ORM1, PMP2, PNP, PON1, PPBP, REG1A, RETN, RUNX1, SAA1, SELP, SERPINA10, SERPINE1, THBS1, TIMP1, TNNI3, TSC22D3, VEGFA, WNK1

Column: 12916_2023_2836_MOESM1_ESM.docx-6-Unnamed_0
Genes (19): ADM, AMBP, APOA1, CD14, CFD, COL18A1, CRP, CST3, EFEMP1, GDF15, GRN, IGF1R, IGFBP2, MB, MGP, MPO, NOTCH1, SAA1, TSC22D3
